Paper: PMC13514746
Source: Rummagene, which extracts columns of genes from supplementary tables. Genes are given as human symbols even where the study used another organism, and not in the table's order.

Column: v1.xml-Table_1-Loading_Episode; v1.xml-Table_2-Loading_Episode
Genes (5): C2, C3, C4A, C5, C6
